Paper: PMC5514065
Gene lists read by software from the paper's tables and supplementary files (Rummagene). Names were converted to human gene symbols, whatever the organism studied; row order is not kept.

Column: 41598_2017_5537_MOESM4_ESM.xls-validated_genes-Unnamed_10; 41598_2017_5537_MOESM3_ESM.xls-validated_genes-Unnamed_9
Caption: TPD52, MYO6, and EPB41L1 were found significant in a whole genome analysis (Supplementary Table **S16**)  Dataset S16
Genes (5): ACOX2 DRC9 EPB41L1 MYO6 TPD52
